Gene lists read by software from the paper's tables and supplementary files (Rummagene). Names were converted to human gene symbols, whatever the organism studied; row order is not kept.

Genes (1397): LRRCC1, PMP22, ZZEF1, PXDN, HUNK, ZFYVE28, FOXN3, RARG, CARM1, ENGASE, GRAMD1B, TLK2, ATP6V1A, MCRS1, COL19A1, KDM2B, BCOR, PTPN14, ARL3, PPP1R37, IPO13, OR4D10, LCP2, HACE1, SIRAL2, MBTD1, PLEKHA2, PPWD1, COL4A5, LUC7L3, PLEKHA5, RASGRF2, SCN8A, SYTL3, DCHS1, S100B, DOP1B, ENPP1, CPT1C, PLXNB1, EYS, LONRF3, LLGL2, SCAMP5, SDK1, POP4, UBE2V2, TCOF1, ARID4A, ELAVL1, ARHGAP6, CMPK1, SZT2, CEMIP2, CCKAR, RGS6, PDGFRB, RGS22, DNER, C3, SMG1, PHF8, GIMAP8, ULK4, DENND1A, NARS1, SCAMP2, ATP2A1, TUBGCP4, WDR33, AFG2A, OAS1, PRKDC, PTPRF, ANKRD27, PKP3, SIN3B, APBB1IP, PAPPA, BFAR, DST, PTK7, DYDC1, ARFGEF2, MTRR, CCDC171, POLR3A, PRRC2B, SLC16A4, DOCK11, PFKL, PPFIBP2, KLHDC1, MAL, PGM1, CRISPLD2, ALDH4A1, LSAMP, C9orf72, NBEA, MDFI, GPCPD1, ZNF678, CMTR1, ARPP21, CCDC9, TRPV2, GTF2F1, PXDNL, PTPRK, SFI1, ARHGAP20, WDFY3, KCNN1, NECTIN1, MYH14, ELF4, SMAD9, FUS, SERPINE1, LRRC74A, PIK3R4, CCDC7, CD2AP, DRG1, WDFY4, DHX34, DPH7, MYO6, IPO9, EEF1AKMT2, SEL1L, KIAA0825, FAM9B, ZC3H3, CTNND2, MYH9, KHDRBS2, CAPN11, CLBA1, HECTD4, CALCOCO2, KRTDAP, TNFAIP3, KIF16B, NUP93, SLC6A18, ROR2, PSD2, PDZRN4, ATXN2, PHRF1, OTOGL, TF, CUL2, MTSS1, IKBKB, CAMK2B, LIG4, UTP11, SLK, CTPS2, ANKRD34B, TBCD, DPY19L1, NBEAL2, RNASEL, JARID2, RAD21L1, PDE6B, ANO2, FLNA, OGDHL, OR4N5, TRIP12, CNTN4, SESN1, NID1, TNFRSF10A, COLGALT1, WDR4, TTPA, SLC15A4, UBE4B, DDX43, MALRD1, PCDH8, SRPX, CFHR2, PCLO, FN3K, SLC4A8, LARP6, SLC9C1, BSN, ISL1, SULT1E1, PRKCI, IMPG1, JAKMIP3, MEGF8, ANKIB1, RBM47, ZNF114, MANSC1, LGI3, MINK1, PIK3C3, CREB3L2, BTRC, PHF6, MTPAP, HMMR, PTCH2, IQGAP1, COL5A1, ZNF236, NAALADL2, MYO3A, SEMA5B, SHROOM2, UTP18, DNAAF5, FRY, FAXC, OTOG, HIPK3, PFKFB1, DOCK3, ABTB2, SRGAP2, ALPP, DNAH14, KMT2D, EPB41L4B, SORBS1, AGPAT4, ATM, BCO2, CDK8, PARPBP, SPTA1, FHDC1, LPA, FCRL3, GCNA, RABGAP1, SACK1A, ERICH6B, FBXO42, STUM, PDE4D, TENT4A, GSDME, EOGT, EHD3, BIN1, TLL1, PLCE1, FRMD1, CRIM1, MEGF10, HS1BP3, PPP1R9B, KRT76, CERS3, SST, PGLYRP3, TNFRSF9, USP47, GRIP2, DRAM2, SIRT4, CCR3, ZFAT, STAU1, WDR64, DNAJC10, CFAP47, SLC31A2, AP2A2, SVEP1, NR4A2, MYO18A, BRPF1, RYR1, MYO5A, SLC4A5, KCP, CXCL1, VCL, USP6, WDR1, MST1R, TTLL8, A1CF, SH2D3C, FUNDC1, OR13H1, CARS1, UCK1, SERPINB3, RNASEH2A, RAD54B, PLEKHG5, NPM2, GIMAP6, TMEM131L, RYR2, PABIR2, POLQ, ATP13A4, GJC2, PRKG1, MTDH, SMC1A, POLG, CHD7, KANK1, CENPU, FBLN5, MPRIP, TAF1, STXBP1, WDR43, CSMD2, ICA1, PDCD1LG2, TDRD9, TANC1, POLR1B, FAM161B, YEATS4, PPHLN1, MKI67, FYCO1, CUX1, DNM1L, MARVELD3, CXCL12, PPP1R3C, EPN2, NEDD4, RHBDL2, STAT1, CASS4, ACAA2, CEP152, MTMR8, KCND2, KEAP1, OSBPL11, SORBS2, UTP20, NUFIP1, PRPS1, RAP1GAP2, MEPE, DEFB136, NARF, PPP2R1B, GLRA1, C6orf118, PASD1, NHSL2, PRPF8, RASAL1, FHOD3, EN2, GAREM1, CRISP1, HSPA4L, GLI1, COL1A1, NCAPG2, CELF3, TMEM235, ARHGEF10L, RAB32, AZIN1, IQSEC1, NUP98, PRMT2IP, EIF3D, LAT2, TFE3, ADGRE3, RASGEF1A, ERICH1, AZIN2, PACS1, HUWE1, NDNF, SLC66A3, ARHGAP26, ASS1, ZNF467, ARHGEF10, STAT3, THOP1, SH3BP2, IHO1, CAD, TTC21A, EPRS1, QPCTL, ZIC2, HPS3, MYO1A, PPARG, ZNF671, RALGAPA1, CDS2, EIF4B, FTCD, KIFAP3, PFKP, MX2, CFAP74, PAPOLG, ADARB2, UBAP2L, NPAS2, RSF1, ZNF76, PELP1, DDX6, CALCOCO1, MSH4, TRPC3, CD300A, FHL1, KIAA0586, GBP6, PPEF1, NDOR1, NEGR1, HDAC7, RNF185, MGAM, ZC3H18, TMEM63C, BDP1, MCM3AP, DENND2C, IRGC, CLASP2, CRAMP1, MRPL30, HIP1R, MRPL42, IVD, MEMO1, ITPRID2, SLC9A9, STX6, GABRG2, DENND3, HMCN2, DCBLD2, ANKRD1, NOX4, NPAT, MAGOHB, SLC16A1, WT1, TNS1, ZMIZ1, CNTN2, GFRA2, ADCY5, ERMARD, PCDH19, QPRT, SSBP2, CREBBP, SIPA1L1, MSN, KLHL3, PSIP1, ACSL1, AKAP8, PLXNA3, SAMD4A, RAB17, KIR2DS4, SLIT1, SLC25A40, ADI1, ASCC1, PRKAR2A, ADHFE1, FGFRL1, EPHA8, RBM26, KIF2C, PDE1A, FSTL4, UBR7, HEPH, MAN2B1, SPAG16, WDR31, EIPR1, CLK4, TLE6, PHKA2, NACC2, EIF5A2, PRORP, EXD3, SLC18A1, SLIT3, DCDC2, SFTPB, HMCES, NOTCH4, AP5M1, CSGALNACT2, MS4A15, VPS33B, MPP4, ARMC3, DOCK4, DEPTOR, ZNF562, KRT6B, MRGPRD, AMPH, COL24A1, BAX, EXO1, MED1, PHF20, ELP1, NVL, ZC3H13, GPR26, FER1L5, NMNAT1, SUCO, SUFU, ABCF1, VPS13C, EIF3L, KIF4A, TNRC18, CACNA1B, DNAH1, EPHB4, LEFTY1, DSCAML1, TRMT10B, NIT2, RBL2, CDKL5, BRF1, PPP4R4, MAP7D1, TSC22D3, GC, AP1B1, KIAA1958, RBM41, SUSD6, FEM1A, ITIH5, CCDC27, NOL8, NUP214, TRAK2, DDX23, SPINDOC, NONO, NCKAP5L, AHRR, GABBR2, CENPM, KRT2, ZNHIT6, ZCCHC17, COPB1, DMD, TMEM268, ANKS1B, SMPD3, CCL4L2, NPPC, KCNAB1, PTPRU, PRPF31, DDX10, IGDCC3, USP4, ADAM32, CLDN2, COL4A1, PCBP3, PLA2G4C, RBP3, MGLL, LEMD3, OLFML2B, SYT17, IGFBP1, DHTKD1, IWS1, OTUD7A, GLI2, DOCK8, TCF20, TPX2, MAGI1, EBF1, SBK3, PDGFRL, RBM33, ATP4A, COPB2, EIF3B, MAP3K10, ADGRE2, PMPCA, RMND1, THSD1, PTDSS1, CLPTM1, KLHL2, SFPQ, MAPKBP1, CIT, TAF6L, YKT6, MMP17, ECPAS, MAP3K21, DTX1, AQP8, ATP6V0A2, MAP1B, PKD1L2, RALGAPB, PNPLA7, IGFBP5, RYR3, FRK, IGSF21, ATF7IP2, CHD5, NAV2, SCN2B, DAAM1, EPS15, TBPL1, FBF1, FNIP2, FRAS1, ASH1L, LRRC59, DCAF11, SHANK1, MRPL19, COL11A1, PNLIPRP1, C13orf42, NPC1, PLLP, PNPLA5, PSMB3, GABBR1, DCC, NAT10, SLC26A7, FANCD2, SLC41A3, SAR1A, NSD1, ADAT1, GGA1, ADGRV1, MPHOSPH9, ANGPT1, PGBD5, RET, INTS4, HOGA1, INVS, SELENOF, NBAS, DPP6, MAPT, EBF2, LPCAT2, WIZ, LIN9, SERPINA3, AKAP13, ZNF622, THOC1, CLMN, GATA1, THBS4, STAU2, BIRC6, ACOT11, RTL8A, GTF3C1, TBC1D22B, RBM44, KASH5, ZNF662, KIF23, CD300LB, FAM120C, PCSK7, IFNGR1, USE1, KIAA1586, ATG2B, PDZD4, RBM3, MAP4K4, UBLCP1, AIM2, CFAP52, DNAJC11, SPTB, SERPINB13, KNTC1, PEX7, RCBTB1, ARMH3, IFFO2, PHACTR1, GPR107, PUM1, DYSF, ZNF484, NEMP1, NF1, ETV1, MLC1, LMBRD1, SCGB1D1, HIP1, ARID1A, EPB41L3, NR0B1, PHKB, DCAF17, TRIM2, NCAM2, ARHGEF19, PLOD1, PPP1R12C, MYO1F, JADE2, TRIM38, ITIH4, CSF3R, ABCB1, MYO16, PTCH1, ERCC6, PRAMEF12, BSDC1, MUC19, USP12, MUC5B, USP43, DOK2, ECT2, CDCA7, FOXK1, BRAT1, NEK10, GRM6, LY96, CHD4, SEC16A, BAG6, TLK1, ESCO2, ABLIM3, COL23A1, SEC23IP, TG, EHD1, GEM, HSPG2, SNX13, PIK3CA, SPANXN5, CHMP2B, ACOX1, DPYSL2, FAM13C, RRP12, SKI, USP42, ENAM, OSBPL5, HS3ST3B1, FAM24A, EXTL3, PPP2R2A, UTP4, C1orf198, MED14, TIE1, DLC1, NOSIP, SERPINE2, BRIP1, EID2, NUP37, MAT1A, PYGM, PWWP2B, BEND3, CACNA2D3, YJU2B, DGKG, TRIML2, ROS1, ORAI1, SLC2A12, SNRPA, SHB, RTN1, OR10G3, MAGEB3, MFNG, ZNF653, ERCC3, SOWAHA, KLK2, PREX1, STC1, DES, NELFCD, TRIB3, OR6C70, CYP2F1, NOX1, POLH, COL6A6, HCFC2, ZNF438, SCAPER, MAU2, ST7L, ARSG, PRKD2, FAT4, NCBP1, PNPLA4, SORCS2, TYRO3, KIT, CPAMD8, LRCH3, L3MBTL4, FAM169A, ADAMTS8, RAP1B, SYNRG, KNL1, TLL2, TRIP13, IFT122, AK7, EXTL2, SFXN5, TTC12, CFHR5, ADAP1, GMPR, HNF4A, WASHC3, CACNG4, LIMK1, KLF7, DACH2, DLX4, MGRN1, RNH1, CYB5R5, POLDIP3, DGKD, SNX25, GEMIN5, RPGRIP1L, HCFC1, KDM7A, XPO4, OGDH, ZNF280D, NADSYN1, GPR132, MAG, FA2H, BRMS1L, CHD6, ZBTB7C, EFCAB14, MAP3K4, MCUR1, SCARB1, MICALL1, APOBEC3H, GOLIM4, SCN3A, AR, TAAR8, WEE1, DGCR8, SMYD5, CCDC57, RBBP8NL, LCE1A, AARS2, ADCY1, SGK1, NFATC2, ELL2, NEBL, HIRA, SPG7, CHIT1, ASAP3, CENPF, ATRX, DMRT3, MYO7A, DUOX1, CACNA2D1, CCN2, NIPSNAP1, TDRD12, NOX3, GALP, MAST2, ENPP3, SPEG, NCOA6, ANGEL1, PACS2, LRIG3, AASS, WDR41, PTK2, SEC14L1, COMMD7, LUZP2, DMBT1, DDB2, POU2F1, ASCC2, DGKI, CAPN8, GRM1, ADAM8, CPNE9, KRT6A, CLCNKA, ZNF320, ZNF385C, ZMYM5, TNC, SCAF4, CCT3, DOK3, DTNB, DAB2IP, CROT, BPIFC, OXR1, COLQ, GRM4, ACP6, PDGFRA, WNT5B, SPDYC, MTA3, UBXN7, ADGRG3, MUC16, HNF4G, ST3GAL3, SPACA6, NUP160, SSTR3, KMT2A, MED20, PDCD11, SETD1B, ANKS6, COL4A6, ZNF462, FRMPD1, GET4, HTT, ATP8A2, ZMYM2, LRP2, LRRC39, RPS6KA6, LMAN1, KIF14, MCTP1, ZNF81, COL17A1, DKK3, PHLPP1, CCL20, DMXL2, SPOCK2, OOSP1, RASGEF1B, KATNBL1, MS4A18, TENM3, DGKK, CENPE, PRDM1, ZNF585B, ESPL1, ADD3, PIEZO2, CCAR1, CD109, SH2D4B, LIG1, KIF2A, WARS2, CAPN5, KCND3, SART1, GRK3, ADAMTSL5, TACC1, RELB, MBTPS2, RASGRP2, WNK1, METTL21A, NCR2, SLF1, ATP6V1B2, TRMT11, DCX, POLR2A, ESRRB, EVPL, MED16, CDC37, SMARCA2, ROBO3, SORCS3, GABPA, CLCN3, PPARGC1A, DYNC2H1, LOXL2, BTNL3, BMPR1B, ZNF253, ZFYVE9, NCAPH, PGGT1B, REV3L, GPR6, SLCO1B3, CAMSAP1, SH3RF1, ZNF589, SV2A, SPTAN1, ADAMTS13, CENPQ, MROH2B, TNPO2, POLR1E, PPP1R13L, SLC36A1, JPH1, NSD2, DEF8, WDR12, TUSC3, TBL1XR1, IL18, NOS1, ACTR3, CYB5B, INF2, SIGLEC9, ASB2, PLEKHD1, SOX3, ADGRB1, TTLL12, NINL, STK11IP, TTC5, PKP1, SLC49A4, SDK2, RNF17, VAV1, PAH, ANKRD50, CADPS, PCDH9, CSMD3, IGFN1, NOTCH1, DOCK10, HSD17B4, TEKT1, HDAC6, EPS8L2, SPTBN2, TRIM29, KCNMA1, MYRF, BAZ2B, GGT7, SPTBN4, CEP164, EARS2, SYT7, ZNRF3, SIGLEC1, ACSF3, GRAMD4, SLC30A9, UNC13B, STAB1, THRAP3, DOCK5, COL5A3, POC1A, BLZF1, GRIA2, STXBP6, KIF21B, NECAB2, IFI27L2, DNMBP, OPN3, SCYL2, QDPR, CDX1, B3GNT6, MAGEC1, AP5B1, DDC, SCARB2, MLLT3, DLGAP2, TMEM45B, SPATA13, NOTCH3, PRSS23, LHFPL6, ZNF550, ANK2, TOP3A, FLVCR2, PPFIA2, SYT1, FAM124A, SRC, PEPD, ARID5B, OBSCN, OGT, SCN3B, GSK3B, ZFYVE21, RAP2A, PGM5, PSMF1, PGAP1, APBB2, DBX1, COPS9, GREB1L, AMZ1, DIP2C, ITGB5, EFR3A, KIR3DL3, PCDH15, ITPR1, ABCA12, TBX1, CNOT6L, KLHL40, CARMIL1, AHDC1, APBA1, SGCZ, TRIM37, BICDL1, NISCH, DHX8, RGS18, WDR17, CDH20, ADAMTS19, RIT2, TRAF3IP3, PCDH10, RBPJ, AHNAK, DOCK2, GSE1, FBLIM1, ERO1B, IRAK2, ADAM23, PTPRN2, PSMG4, SCN4A, CARF, ABCC6, ANKRD11, SMIM26, STEAP4, MED27, PTPRD, PTBP3, RGS12, OC90, WASL, PDLIM2, SGO2, TRAF2, VPS8, TNXB, CREBRF, DOCK9, IQUB, SYT11, CPA3, RBFOX3, ARMCX4, DLEC1, API5, SPMIP8, PPIE, NCOR2, POLR2G, CNOT6, GTPBP3, PLEKHB1, RPS6KA2, MTUS1, N4BP3, PCNX1, MYO7B, INO80, NLRC5, KIF13B, CPEB3, LZTS1, TMIGD3, DGKB, NUSAP1, ELN, ACCS, PRIM1, GARIN1A, BMP1, ITGA10, CA1, CEP43, P3H2, TRIM33, ANO4, P3H1, PI4KA, RHBDL3, UVRAG, CRLS1, GAK, THOC2, MATN2, FRMPD4, ADAMTS16, GEMIN2, SYCP1, ZGRF1, GAA, GALNT15, PSMA2, RASGRF1, CAND1, WWC1, PLCD1, CNEP1R1, U2SURP, ZSCAN18, TMEM94, BMP5, ZNF862, H3-4, TRRAP, USH2A, PDS5A, SLC9A6, SLC4A7, ADAM19, SLAMF9, SRP68, FANK1, NR4A1, TNNI1, FCRL5, KSR1, PLEC, CHST7, CAPN15, BCAS1, ZNF778, MAP1A, HRH4, RTL8B, SNAPC1, UNC93A, ZNF233, MVB12B, CREG1, MYCBP2, DAAM2, TSPOAP1, RUSF1, SLC6A3, SLC9A7, PLK2, MAN2A2, NRXN1, PRRG1, DCTN4, FOXJ2, SOAT1, COL7A1, ADGRG1, NRG1, CUL9, FAM3C, BMP2K, HAUS8, HIF1AN, DHCR7, TRPC1, GAS7, SNRNP200, KDM4A, ODF2L, SRCAP, CD101, AP3D1, CEP250, SNX9, ZC3H12D, PDHA2, AXDND1, ADAMTS12, MAP3K9, MAB21L4, DCLK2, NRIP1, RNF19B, EEF1D, GINS3, ANKRD54, ART3, TSPAN9, FNDC3A, CMIP, PCCB, ANKRD13A, TFEB, MS4A3, ASTN2, FAM194C, AKAP6, MNT, GSDMB, PBX1, PRSS36, EDRF1, ITGA2B
Column: CAS-111-3000-s008.xls-Sheet1-Unnamed_15
Caption: A total of 2621 SNV and 73 indels were detected (Figure S4 and Table **S1**)  Table S1  Click here for additional data file

Genes (138): CARS1, KMT2D, RNF213, RAD51B, CREB3L2, RPL5, SHTN1, TFE3, CUX1, NF1, DDX6, CCNC, ARHGEF10L, WT1, FAT4, COL1A1, DDB2, ZNRF3, ETV1, USP8, SUFU, CEP43, TRRAP, MPL, GLI1, KIT, ARHGEF10, RAF1, ATRX, FUS, COL2A1, FANCD2, PDCD1LG2, DCC, HSP90AA1, NFKBIE, NSD2, LRIG3, PHF6, KMT2A, ERCC3, NOTCH1, NTRK1, A1CF, GAS7, PTK6, SH3GL1, TRIM33, OMD, PTCH1, PPARG, BIRC6, ERCC2, GATA2, VAV1, PRDM1, DGCR8, PDGFRB, NBEA, ELF4, PIK3CA, CHD4, CSMD3, CPEB3, BRIP1, NONO, TFEB, NRAS, MSN, NUP214, SRC, CD74, EPS15, NFATC2, HOXA11, SFPQ, HRAS, SRGAP3, ELN, KNL1, STAT3, HIP1, SMC1A, POLQ, RPL22, SEPTIN5, MUC16, TBL1XR1, ARID1A, AR, DDX10, PSIP1, KAT6B, ZMYM2, BCOR, SETD1B, NRG1, FLNA, ARAF, KLK2, ESR1, BAX, BMP5, EBF1, TNFAIP3, CREBBP, MYH9, CLTCL1, SGK1, MDM2, NCOR2, USP6, ATM, RET, TNC, RPL10, GPHN, IKBKB, NUP98, CTNND2, GATA1, PTPRK, CSF3R, LHFPL6, POLG, NSD1, ROS1, RANBP2, PTPRD, PDGFRA, MYO5A, ARHGAP26, THRAP3, SKI, ELF3, PBX1, MLLT3, KEAP1
Column: CAS-111-3000-s008.xls-Sheet1-Unnamed_21
Caption: A total of 2621 SNV and 73 indels were detected (Figure S4 and Table **S1**)  Table S1  Click here for additional data file

Paper: PMC7419022
